Source: Rummagene, which extracts columns of genes from supplementary tables. Genes are given as human symbols even where the study used another organism, and not in the table's order.

Genes (15): FBXL2 DNM1L PRKCD ERO1A VEGFA VPS26A SNX6 BIRC5 FEZ2 HK2 WAC BAK1 HIF1A HMOX1 VPS35
Column: bsr-41-bsr20203231.nxml--Gene_symbol
Caption: regression analysis was used, and 15 autophagy genes related to OS were obtained (P<0.05, **Table 1**)  Fifteen autophagy-related candidate HCC prognosis genesVPS35VPS26APRKCDHIF1AERO1LBIRC5HMOX1SNX6HK2DNM1LBAK1FBXL2VEGFAWACFEZ2

Paper: PMC7812060
